Paper: PMC3914352
Source: Rummagene, which extracts columns of genes from supplementary tables. Genes are given as human symbols even where the study used another organism, and not in the table's order.

Column: BMRI2014-686505.pdf-6-Gene_symbol
Genes (9): TARDBP, SNCB, TBP, PARK7, SNCA, VAPB, MAPT, TRPM7, PRNP
